Paper: PMC6967404 (part 5 of 5)
Gene lists read by software from the paper's tables and supplementary files (Rummagene). Names were converted to human gene symbols, whatever the organism studied; row order is not kept.

Column: Table_3.xlsx-profile8-Unnamed_1
Caption: expression profiles containing 5,269 genes were statistically significant (P < 0.05; Figure 2A and **Table S3**)  Click here for additional data file
Genes (2392): A2ML1, AADAT, AAGAB, ABCA12, ABCA2, ABCC2, ABCC5, ABCD4, ABCG5, ABI1, ABI2, ABI3BP, ABL1, ABLIM3, ABRAXAS1, ABTB3, ACADSB, ACER2, ACLY, ACP6, ACSF3, ACSL3, ACTL6A, ACVR2A, ACVR2B, ADAM12, ADAM19, ADAM22, ADAMTS14, ADAMTS17, ADAMTS18, ADAMTS19, ADAMTS3, ADAMTS5, ADAMTS9, ADCK2, ADCY2, ADCY8, ADD1, ADD3, ADGRA1, ADGRA2, ADGRA3, ADGRB1, ADGRD1, ADGRG2, ADGRL2, ADGRL3, ADH5, ADK, ADNP2, ADPGK, AFAP1, AFDN, AGA, AGBL4, AGBL5, AGGF1, AGPAT3, AGRN, AHCY, AHDC1, AIMP1, AK6, AK8, AKAP9, AKR1D1, ALAD, ALB, ALDH1A2, ALDH1L2, ALG5, ALG6, ALG8, ALYREF, AMER1, AMMECR1, AMOT, ANAPC5, ANGPT2, ANGPTL1, ANGPTL4, ANK2, ANKRD13B, ANKRD17, ANKRD50, ANKS1B, ANO3, ANOS1, ANP32E, ANTXR1, ANTXR2, AP3M1, AP3S2, APBA1, APBA2, APBB1, APCDD1, APLNR, APOH, APOOL, APP, AQP9, AQR, ARB2A, ARCN1, ARF5, ARFGAP3, ARFIP1, ARG2, ARGLU1, ARHGAP1, ARHGAP10, ARHGAP21, ARHGAP23, ARHGAP28, ARHGAP31, ARHGAP32, ARHGAP42, ARHGAP5, ARHGAP6, ARHGEF10, ARHGEF26, ARHGEF3, ARHGEF39, ARHGEF4, ARHGEF7, ARID1B, ARID2, ARID4A, ARK2C, ARL1, ARL3, ARL4A, ARMC9, ARNT2, ARSJ, ARVCF, ASAP3, ASB7, ASB9, ASCC2, ASCL3, ASPHD2, ASPM, ASTN1, ASTN2, ASXL3, ATAD5, ATF7IP, ATG10, ATIC, ATL1, ATN1, ATP11A, ATP2A2, ATP2B2, ATP2C2, ATP4B, ATP9A, ATR, ATRX, AURKA, AZIN2, B3GAT1, B3GLCT, B4GALNT4, B4GALT2, BAG1, BAMBI, BAP1, BARD1, BAZ2B, BBS4, BBS7, BCHE, BCL7A, BCL9, BCLAF1, BCR, BEAN1, BGLAP, BICC1, BICD1, BIRC5, BIRC7, BIVM, BLOC1S2, BMAL2, BMP2K, BMP3, BMP5, BMS1, BNC2, BNIP3L, BOC, BPHL, BPTF, BRCA1, BRCA2, BRD7, BRINP3, BRIP1, BRIX1, BTBD6, BTF3L4, BUB1, BUB1B, C11orf87, C17orf113, C17orf58, C17orf75, C1QL1, C1QTNF2, C1QTNF4, C1orf159, C1orf198, C20orf96, C2CD2, C3orf18, C4orf33, C4orf46, C5, C5orf24, C6orf120, CAB39L, CACNA1D, CACNA1G, CACNA2D2, CACNA2D3, CACNB2, CACNG4, CAD, CADM1, CADM2, CALCRL, CALHM5, CAMK2A, CAMK4, CAMKMT, CAPN10, CAPN15, CAPN5, CARS1, CASK, CASP2, CASP3, CASP6, CASR, CASS4, CBFA2T3, CBLL1, CBX1, CBX2, CBX5, CBX6, CC2D2A, CCDC102A, CCDC14, CCDC149, CCDC171, CCDC177, CCDC18, CCDC186, CCDC43, CCDC50, CCDC66, CCDC77, CCDC80, CCDC88A, CCDC91, CCNA2, CCNB2, CCNC, CCND1, CCNE2, CCNF, CCNJ, CCNK, CDC123, CDC20, CDC23, CDC25A, CDC42BPA, CDC42BPB, CDC45, CDC6, CDC7, CDCA3, CDCA4, CDCA7, CDCA7L, CDH11, CDH15, CDH17, CDH18, CDH23, CDH5, CDH7, CDIN1, CDK1, CDK14, CDK18, CDK2, CDK2AP1, CDK5RAP2, CDK5RAP3, CDK6, CDKL5, CDKN2AIP, CDKN3, CDON, CDR2, CDR2L, CDV3, CECR2, CELF1, CELF2, CELF5, CELSR1, CELSR3, CENPF, CENPH, CENPI, CENPK, CENPL, CENPM, CENPN, CENPO, CENPP, CENPT, CENPU, CENPW, CEP112, CEP128, CEP135, CEP164, CEP170, CEP192, CEP20, CEP250, CEP290, CEP350, CEP55, CEP70, CEP78, CEP83, CEP89, CEP95, CERCAM, CERS6, CFAP107, CFAP36, CFAP45, CFAP91, CFAP97D1, CFL2, CGN, CGNL1, CHAF1A, CHAF1B, CHCHD6, CHD1L, CHDH, CHEK1, CHERP, CHID1, CHN1, CHODL, CHRAC1, CHRDL1, CHRM4, CHRNA1, CHRNA4, CHRNB4, CHRND, CHRNG, CHST1, CHST11, CHST12, CHSY1, CHTF18, CHTF8, CIAO2B, CIP2A, CIRBP, CIT, CKAP2, CKAP4, CKS2, CLDN11, CLDND1, CLIC4, CLMP, CLSPN, CLSTN1, CLSTN2, CLSTN3, CLXN, CMTM3, CNDP2, CNGA3, CNMD, CNN3, CNNM2, CNOT2, CNOT7, CNOT8, CNR1, CNTN1, CNTN3, CNTRL, COG7, COL11A1, COL13A1, COL14A1, COL15A1, COL19A1, COL1A2, COL20A1, COL22A1, COL23A1, COL24A1, COL26A1, COL5A1, COL5A2, COL8A2, COL9A1, COL9A2, COL9A3, COLEC12, COLGALT2, COMMD10, COMMD2, COMMD7, COMMD8, COMT, COPA, COPB1, COPB2, COPE, COPG1, COPZ1, CORO2B, COX16, COX18, CPA6, CPAMD8, CPAP, CPE, CPNE1, CPNE2, CPNE9, CPPED1, CPQ, CPSF4, CPSF6, CPT2, CPZ, CRABP2, CRACD, CRB1, CRB2, CRCP, CREB3L1, CREB3L3, CRISPLD1, CRTAP, CSE1L, CSMD1, CSMD2, CSNK1D, CSNK1G1, CSNK2A2, CSRNP3, CSRP2, CSTPP1, CTBP1, CTBP2, CTBS, CTNNA1, CTNNB1, CTNNBIP1, CTNNBL1, CTNND1, CTNND2, CTPS2, CTSO, CTTN, CUX2, CWC27, CWF19L1, CWF19L2, CXCL12, CYBRD1, CYFIP1, CYP17A1, CYP1B1, CYP26A1, CYP26B1, CYP7B1, CYRIA, CYRIB, CYYR1, DAAM1, DAAM2, DAB2, DACH1, DACH2, DACT1, DACT2, DAPK2, DBN1, DBNDD1, DBR1, DCAF13, DCAF17, DCBLD2, DCHS1, DCK, DCLK2, DCLRE1A, DCLRE1B, DCLRE1C, DCN, DCTD, DCX, DDB2, DDIAS, DDR2, DDX10, DDX24, DDX42, DDX46, DDX51, DDX6, DENND1A, DENND2A, DENND6A, DENND6B, DEPDC1, DEPDC1B, DEPDC7, DGCR8, DGKB, DGKG, DGKH, DGKI, DHRS11, DHRS3, DHX33, DHX35, DHX36, DHX37, DHX57, DIAPH3, DIPK1B, DLC1, DLEC1, DLG3, DLGAP2, DLGAP4, DLK1, DLL1, DMAP1, DMC1, DMGDH, DMRT2, DNA2, DNAAF1, DNAH5, DNAH7, DNAJC17, DNAJC27, DNAJC9, DNAL1, DNAL4, DNER, DNM1, DNM1L, DNTTIP2, DOK4, DOK6, DOLPP1, DONSON, DPCD, DPM2, DPP10, DPP6, DPY19L3, DPYD, DPYSL2, DPYSL3, DPYSL4, DRC8, DRD3, DRD5, DSCC1, DSE, DSEL, DSP, DTL, DTWD1, DTYMK, DUSP22, DUT, DVL3, DYNC1I1, DYNC2I2, DYNC2LI1, DYNLRB2, DYTN, DZANK1, DZIP1, E2F1, E2F8, EBF1, EBF2, EBF3, ECE2, ECHDC1, ECM2, ECRG4, EDN3, EDNRA, EFCAB7, EFHC1, EFHC2, EFNA2, EFNA5, EFNB1, EFR3A, EFTUD2, EGFL6, EGFLAM, EIF4A3, EIF4H, ELAPOR1, ELAVL4, ELMOD2, ELOC, ELOVL5, ELOVL6, EMC2, EME1, EMILIN3, EML4, EMSY, ENO4, ENOX1, ENPP3, EPB41, EPB41L1, EPB41L3, EPB41L5, EPB42, EPCAM, EPHA3, EPHA7, EPHB2, EPHB3, EPHB6, EPYC, ERBB3, ERC2, ERCC3, ERCC6L, ERCC8, ERGIC3, ERH, ERI1, ERICH1, ERLIN1, ERLIN2, ESD, ETAA1, ETNK2, ETV1, ETV5, EVC, EVC2, EVL, EVPL, EWSR1, EXO1, EXOSC9, EXT1, EYA1, EYA2, EZH2, F2, FAAP100, FAAP24, FADD, FAIM2, FAM110A, FAM110B, FAM114A1, FAM131A, FAM131B, FAM13B, FAM149B1, FAM169A, FAM171A1, FAM184A, FAM184B, FAM204A, FAM20A, FAM76B, FAM89A, FAM91A1, FANCA, FANCB, FANCC, FANCD2, FANCF, FANCL, FANCM, FAP, FARP1, FARS2, FASTKD1, FAT1, FAT3, FAT4, FBLIM1, FBLN1, FBN1, FBN2, FBRSL1, FBXL13, FBXL2, FBXL7, FBXO39, FBXO5, FBXW7, FCSK, FEN1, FERRY3, FEZ1, FGF12, FGF14, FGF2, FGFR1, FGFR2, FGFR4, FGGY, FHDC1, FHIT, FHL3, FIBIN, FIGNL2, FJX1, FKBP10, FKBP7, FLRT3, FMN1, FMN2, FMNL2, FNBP1L, FNDC1, FNDC10, FNDC5, FNDC7, FOXF1, FOXP2, FOXRED2, FPGS, FRA10AC1, FRAS1, FREM1, FREM2, FRMD1, FRMD3, FRMD4A, FRMD4B, FRMPD4, FSCN1, FSHR, FSTL1, FSTL4, FUBP3, FYTTD1, FZD1, FZD3, FZD7, FZD8, G2E3, G3BP2, G6PC2, GABBR2, GABPB2, GABRB2, GALE, GALK2, GALNT11, GALNT13, GALNT17, GALNT18, GALNT2, GALNT7, GAR1, GAS1, GAS2, GAS2L3, GASK1B, GATAD1, GCSH, GDPD5, GEMIN4, GET1, GFRA1, GFRA4, GFUS, GGT7, GHRH, GHRL, GHSR, GIMD1, GINS1, GINS2, GINS3, GJC2, GJD2, GJD4, GLB1, GLB1L, GLDC, GLI2, GLI3, GLT8D1, GLT8D2, GM2A, GMNN, GNAI1, GNAL, GNAQ, GNAZ, GNB3, GNB5, GNG11, GNG5, GNL2, GNL3, GNMT, GNPTG, GOLGA1, GORAB, GPATCH2, GPC1, GPC4, GPC5, GPM6B, GPR137C, GPR161, GPR162, GPR176, GPR18, GPR183, GPR20, GPR39, GPR87, GPSM2, GPX7, GPX8, GRAMD2B, GREB1, GREB1L, GRHL3, GRIA2, GRIA3, GRID1, GRID2, GRIK1, GRIN3B, GRIP1, GRIP2, GRM4, GRM7, GSAP, GSDME, GSR, GTF2B, GTF2F2, GTF2H1, GTF2IRD1, GTSE1, GUCY1A1, GXYLT2, GYPC, GZF1, H1-10, H2AC20, H3C13, HABP4, HACD2, HAL, HAPLN3, HAT1, HAUS2, HAUS6, HAUS8, HDAC1, HDAC10, HDAC2, HDAC3, HDAC4, HDIP1, HEATR6, HECW1, HECW2, HELLS, HERPUD2, HESX1, HEXD, HFM1, HHAT, HIC2, HIRA, HMBOX1, HMCN1, HMG20A, HMG20B, HMGA1, HMGA2, HMGB1, HMGB2, HMGB3, HMGCLL1, HMGN2, HMMR, HNF4G, HNRNPA0, HNRNPA3, HNRNPK, HNRNPM, HNRNPU, HOMER1, HOOK1, HORMAD1, HOXA2, HOXA4, HOXA5, HOXD10, HOXD3, HOXD4, HOXD8, HOXD9, HP1BP3, HPF1, HPS4, HS1BP3, HS2ST1, HSBP1, HSD11B1L, HSDL1, HSF2, HSP90AB1, HSPA12A, HSPA14, HSPE1, HTR1D, HTR2C, HUNK, HYCC1, ICA1, ICE2, ID2, IFFO1, IFNAR2, IFT122, IFT140, IFT172, IFT20, IFT25, IFT54, IFT56, IFT57, IFT74, IFT81, IGDCC3, IGDCC4, IGF1, IGF2BP1, IGF2BP2, IGF2BP3, IGFBP5, IGSF11, IL17D, IL17RD, ILF2, ING3, ING4, INHBB, INKA1, INKA2, INPP5A, INPP5J, INSC, INTS11, INTS14, INTS7, INTU, IQCE, IQCH, IQCK, IQSEC1, IQSEC3, IRAG1, ITFG2, ITGA6, ITGB3BP, ITM2B, ITM2C, ITPK1, ITPRID2, JADE3, JAG2, JAKMIP3, JAM3, JARID2, JAZF1, JMJD1C, KANK1, KAT6B, KATNA1, KATNAL1, KATNB1, KAZALD1, KCNA6, KCNC1, KCNG3, KCNH6, KCNJ3, KCNMB4, KCNN2, KCNQ3, KCNQ4, KCNS1, KCNS2, KCNT1, KCNT2, KCTD15, KCTD17, KCTD18, KCTD2, KCTD6, KDELR3, KDF1, KDM1A, KDM3A, KERA, KHDRBS1, KHDRBS2, KIAA0319, KIAA0408, KIAA0586, KIAA0753, KIAA1143, KIAA1549, KIF11, KIF14, KIF15, KIF18A, KIF18B, KIF1A, KIF20A, KIF23, KIF24, KIF25, KIF26A, KIF26B, KIF27, KIF2A, KIF3C, KIF7, KIFC1, KIRREL1, KIRREL3, KLF4, KLF7, KLHDC8A, KLHL13, KLHL2, KLHL27, KLHL4, KMT2E, KNSTRN, KNTC1, KPNA2, KPNB1, KRAS, KREMEN1, KRT19, KRT20, L3HYPDH, L3MBTL1, LAMA1, LAMA4, LAMB1, LAMB4, LANCL3, LAP3, LAPTM4B, LARP7, LATS1, LCLAT1, LCMT1, LCORL, LCT, LDB1, LDB2, LDLRAD3, LEPROT, LGI2, LGR4, LHFPL2, LHFPL6, LIMCH1, LIN9, LINGO3, LLGL1, LMAN1, LMLN, LMNB1, LMNB2, LONP2, LOXHD1, LPAR1, LPAR4, LRCH1, LRIG1, LRIG3, LRP11, LRP1B, LRP2, LRP2BP, LRPAP1, LRR1, LRRC1, LRRC15, LRRC17, LRRC38, LRRC40, LRRC49, LRRC52, LRRC59, LRRC71, LRRC73, LRRC75A, LRRCC1, LRRTM1, LRRTM4, LRTM2, LRWD1, LSAMP, LSG1, LSM7, LTBP1, LTO1, LUM, LUZP1, LYAR, LYPD1, LYRM2, LYRM4, MAB21L1, MACF1, MACO1, MACROH2A2, MAD1L1, MAD2L1, MAEA, MAF, MAGI3, MAGT1, MAL, MAMDC2, MAML2, MANEA, MAP1LC3C, MAP2K4, MAP2K5, MAP3K19, MAP3K7CL, MAP4K4, MAP7, MAPK10, MAPK11, MAPK12, MAPRE1, MARCHF3, MARCKS, MARVELD2, MASP2, MAST2, MATCAP2, MB21D2, MBD3, MBIP, MBTPS2, MC5R, MCC, MCF2L2, MCM10, MCM2, MCM3, MCM5, MCM6, MCM8, MCM9, MCPH1, MDFI, MDGA1, MDGA2, MDH1B, MEAK7, MED10, MED14, MED15, MED24, MED4, MEF2A, MEF2C, MEGF10, MEGF11, MEI1, MELK, MEOX2, METRN, METTL14, METTL9, MEX3A, MEX3B, MFAP2, MFAP5, MGME1, MGRN1, MGST3, MICALL1, MID1, MIDEAS, MINDY3, MINDY4, MIPEP, MIPOL1, MIS12, MIS18A, MKRN2, MLNR, MMAB, MMP16, MMP23B, MMP24, MMP27, MMS22L, MNS1, MOB1B, MOSPD2, MPG, MPHOSPH10, MPP3, MPP4, MPPED2, MPST, MPZL1, MREG, MSANTD2, MSANTD3, MSC, MSH2, MSH4, MSTO1, MTA1, MTA3, MTBP, MTCL2, MTF2, MTFMT, MTFR1, MTFR2, MTMR12, MTMR4, MTPN, MTSS2, MTURN, MUSK, MYBL2, MYBPC3, MYCL, MYCN, MYDGF, MYEF2, MYH7B, MYL10, MYLK3, MYMK, MYO10, MYO16, MYO1B, MYO1D, MYO6, MYO7A, MYO9A, MYOG, MYOM3, MYOZ2, MYRF, N4BP2L1, NAALADL2, NAIF1, NALCN, NANP, NAP1L1, NAPB, NAPRT, NAT10, NAV2, NAV3, NCALD, NCAM1, NCAM2, NCAPD2, NCAPG, NCAPG2, NCAPH, NCBP3, NCKAP1, NCKIPSD, NCOA1, NCOA3, NCOA5, NCOR2, NCS1, NDC1, NDC80, NDST1, NECAB1, NECAP1, NECTIN3, NEK1, NEK11, NEK2, NEK3, NEK4, NELFCD, NEO1, NEU3, NEXMIF, NFASC, NFAT5, NFIB, NGFR, NHSL1, NIBAN1, NID2, NIN, NIPA1, NIPSNAP1, NKAIN4, NKD1, NLGN3, NLN, NMB, NMNAT2, NOC4L, NOL8, NOL9, NOP14, NOP58, NOPCHAP1, NOTCH1, NOTCH2, NOVA1, NOX4, NPAS3, NPM1, NPNT, NR2F1, NR2F2, NR5A2, NR6A1, NRAS, NRCAM, NRDE2, NRG1, NRG3, NRXN3, NSD2, NSG1, NSG2, NSL1, NSMCE1, NSMF, NSRP1, NSUN2, NSUN3, NTAN1, NTF3, NTN3, NTNG1, NTRK3, NUBPL, NUCB2, NUCKS1, NUCLEOLIN, NUDCD1, NUDCD2, NUDT13, NUDT2, NUDT21, NUDT6, NUF2, NUFIP1, NUP107, NUP133, NUP153, NUP155, NUP160, NUP188, NUP214, NUP43, NUP58, NUP93, NUSAP1, NUTF2, NXPE3, NXPH2, OAT, OBI1, OCA2, ODC1, ODF2, ODR4, OGFOD3, OGG1, OGN, OIP5, OIT3, OLFM1, OLFM3, OLFML2A, OLFML3, OMD, OPCML, ORC2, ORC4, ORC6, ORMDL3, OSBPL5, OSCP1, OSR1, OSR2, OTOG, OTOR, OTUD4, P2RY12, P3H2, P3H4, P4HA1, P4HA3, PABPC1, PACS1, PACS2, PAG1, PAICS, PAK4, PALB2, PALLD, PAM, PAMR1, PAN2, PANK2, PAPPA, PARD3, PARD6G, PARG, PARN, PARP16, PARPBP, PASK, PATZ1, PAX3, PAX9, PAXIP1, PBK, PBRM1, PCBD1, PCBP4, PCDH10, PCDH18, PCDH7, PCDHGC3, PCGF3, PCID2, PCNA, PCNT, PCYOX1L, PDAP1, PDE1A, PDE5A, PDE6D, PDE9A, PDGFA, PDGFC, PDGFD, PDIA5, PDIA6, PDK1, PDLIM4, PDS5B, PELI1, PELI2, PENK, PEPD, PEX12, PFKFB4, PGAP4, PGBD5, PGGHG, PGM2, PGM3, PHACTR1, PHACTR2, PHAX, PHC1, PHEX, PHF14, PHF2, PHGDH, PHLDA1, PHLDB2, PHLPP1, PHTF1, PHYHD1, PI15, PIBF1, PIERCE1, PIF1, PIGM, PIGQ, PIGS, PIGU, PIK3C2A, PIP4P2, PIP5K1B, PITPNB, PITX2, PKHD1, PKIG, PKP2, PKP4, PLAG1, PLCB4, PLCD1, PLCG1, PLCH1, PLCH2, PLD5, PLEKHA7, PLEKHA8, PLEKHG1, PLK1, PLK4, PLOD2, PLPP5, PLPPR3, PLPPR5, PLS1, PLS3, PLSCR5, PLXNA1, PLXNA2, PLXNB2, PLXND1, PMEL, PMM2, PMS2, PMVK, PNISR, PNLDC1, PNN, PNPLA7, PNPT1, POC1B, PODXL2, POF1B, POFUT1, POFUT2, POFUT3, POGLUT1, POGLUT2, POGLUT3, POGZ, POLA1, POLE2, POLE3, POLQ, POLR2D, POSTN, POU2F1, PPEF2, PPFIA2, PPFIBP2, PPHLN1, PPIC, PPIG, PPIL6, PPME1, PPP1R12A, PPP1R14C, PPP1R17, PPP1R1C, PPP2R2B, PPP2R2C, PPP2R3B, PPP2R5C, PPP4R1, PPWD1, PRAG1, PRC1, PRDM11, PRDM16, PRDM5, PREP, PRICKLE1, PRICKLE2, PRIM1, PRIM2, PRIMA1, PRIMPOL, PRKAR1A, PRKAR1B, PRKCI, PRKDC, PRLR, PRMT8, PROS1, PROSER1, PRPF38A, PRPS2, PRPSAP2, PRR5, PRRG1, PRRG3, PRRX1, PRSS12, PRTFDC1, PSAT1, PSD2, PSMC3IP, PSME3, PSPC1, PTCH2, PTGFRN, PTGS1, PTH1R, PTHLH, PTK7, PTMA, PTN, PTPDC1, PTPRA, PTPRD, PTPRF, PTPRG, PTPRK, PTPRS, PTPRT, PTPRU, PTRHD1, PTS, PUM3, PUS1, PUS10, PXDN, PXDNL, QDPR, QPCT, RAB11B, RAB11FIP2, RAB26, RAB30, RAB31, RAB32, RAB33A, RAB34, RAB39B, RAB6B, RAB8A, RABEPK, RABL6, RACGAP1, RAD18, RAD21, RAD51, RAD51AP1, RAD51C, RAD52, RAD54L, RALA, RALGPS2, RAMP3, RAP1GAP2, RAP1GDS1, RAP2A, RAPGEF2, RAPSN, RARB, RARS2, RASA3, RASGEF1A, RASGEF1C, RASGRF2, RASL11B, RASSF3, RBBP4, RBBP7, RBBP8, RBFOX1, RBFOX2, RBFOX3, RBL1, RBM12, RBM17, RBM24, RBM25, RBMS1, RBMS3, RBP5, RBPJ, RCBTB1, RCC1, RCC2, RCN1, RCN2, RCOR3, RECK, REPS2, RERGL, REV3L, REXO5, RFC1, RFC3, RFC4, RFC5, RFLNA, RFLNB, RFTN2, RGL1, RGMA, RGMB, RGS12, RGS7BP, RGS9BP, RHAG, RHBDF1, RHNO1, RHOBTB1, RHOJ, RHPN2, RIC3, RIC8A, RIC8B, RIDA, RIMKLB, RIOK1, RLIM, RMDN1, RNASEH2B, RNASEL, RND2, RNF122, RNF126, RNF152, RNF169, RNF2, RNF208, RNF217, RNF26, RNF38, RNF43, RNMT, RNPC3, ROBO1, ROBO2, RPA3, RPGR, RPH3AL, RPL22, RPL24, RPL27, RPL5, RPL9, RPRD1A, RPS24, RPS27, RPS6KA2, RPS6KA6, RPS6KC1, RPS7, RPSA, RRM1, RRP15, RRP9, RSL1D1, RSPH9, RSPO2, RSU1, RTTN, RUNX1T1, RUVBL1, RWDD3, SAAL1, SACK1B, SACK1H, SACS, SALL4, SAMD13, SAMTOR, SAP130, SAP30, SAR1A, SARDH, SARM1, SASH1, SASS6, SBF2, SBK1, SCAF11, SCAI, SCAMP1, SCAMP5, SCAPER, SCARB1, SCARF2, SCCPDH, SCD5, SCFD1, SCG3, SCML2, SCN8A, SCRN1, SDAD1, SDCCAG8, SDF2, SDK1, SDK2, SEC11A, SEC22B, SEC24D, SEC62, SEC63, SEH1L, SELENOF, SELENOI, SELENOM, SEMA3A, SEMA3D, SEMA3F, SEMA5A, SEMA5B, SEMA6A, SEPHS1, SEPTIN11, SEPTIN7, SEPTIN8, SERPIND1, SERTAD4, SERTM1, SESTD1, SETBP1, SETD1B, SETD4, SETD6, SF3A1, SF3A2, SF3A3, SF3B4, SF3B6, SFPQ, SFR1, SFRP1, SFRP2, SFSWAP, SFXN5, SGCE, SGO1, SH2D4B, SH3D19, SH3GL1, SH3GL3, SH3PXD2A, SH3PXD2B, SH3RF3, SH3TC1, SHC2, SHCBP1, SHISA2, SHISA9, SHOC1, SHROOM2, SIDT1, SIGMAR1, SIN3A, SKA2, SKA3, SKI, SKP2, SLBP, SLC10A4, SLC12A4, SLC15A2, SLC16A14, SLC16A2, SLC16A5, SLC22A16, SLC24A3, SLC25A21, SLC2A10, SLC2A8, SLC30A1, SLC30A10, SLC31A1, SLC35B3, SLC35D4, SLC35E2B, SLC35F1, SLC35H1, SLC38A6, SLC39A11, SLC4A10, SLC4A4, SLC5A1, SLC66A3, SLC6A13, SLC6A2, SLC6A7, SLC75A1, SLC9D1, SLIT2, SLIT3, SLITRK1, SLITRK2, SLX4, SLX4IP, SLX9, SMAD3, SMAD5, SMAD9, SMAP1, SMARCA1, SMARCA5, SMARCAD1, SMARCAL1, SMARCB1, SMARCC1, SMARCD1, SMARCE1, SMC2, SMC3, SMC4, SMC5, SMC6, SMCHD1, SMG6, SMIM14, SMIM15, SMIM5, SMPD2, SMYD5, SNAPC4, SNCAIP, SNED1, SNRNP40, SNRPB, SNRPB2, SNRPC, SNRPD3, SNX1, SNX5, SNX7, SORBS2, SORCS1, SORCS2, SORL1, SOSTDC1, SOX4, SOX5, SOX8, SP3, SPAG16, SPARCL1, SPATA1, SPATA17, SPATA6, SPATS2L, SPC25, SPDL1, SPOCK1, SPOCK3, SPON2, SPRED2, SPRY1, SPTAN1, SPTBN1, SRFBP1, SRGAP1, SRGAP3, SRMS, SRP14, SRPK2, SRPX, SRPX2, SRR, SRRM1, SRSF10, SRSF11, SRSF5, SS18, SSBP2, SSBP3, SSR1, SSRP1, SSTR2, SSTR4, SSX2IP, ST14, ST3GAL4, ST6GAL2, ST6GALNAC3, ST6GALNAC5, ST8SIA2, ST8SIA6, STAM, STARD13, STARD8, STAU1, STAU2, STC1, STIL, STK16, STK32C, STK35, STK36, STK39, STMN3, STMP1, STOX2, STT3A, STX19, STXBP3, STXBP4, SUCLG2, SUCO, SUFU, SUGCT, SUGP1, SULF1, SULF2, SULT4A1, SUMO1, SURF6, SUZ12, SYCP2, SYT1, SYT11, SYT13, SYT16, SYT6, TAB2, TACC3, TADA2A, TAF15, TAF5, TAF7, TAFA5, TAGLN3, TAMM41, TANGO2, TASOR, TBC1D12, TBC1D19, TBC1D31, TBCCD1, TBCK, TBL3, TBP, TBX22, TBX3, TBX5, TCEA1, TCEA2, TCERG1, TCF12, TCF3, TCF7L2, TCFL5, TCTN2, TCTN3, TDP1, TDRD3, TDRD9, TEAD1, TEAD4, TECTA, TEN1, TENT4A, TERF1, TET1, TEX10, TEX9, TFAM, TFAP4, TFDP2, TGIF2, THADA, THAP5, THBS2, THBS4, THOC1, THRAP3, THSD4, TIA1, TIAM2, TICRR, TIMM9, TJP1, TK1, TLE5, TLK1, TLL2, TMED3, TMED5, TMEFF2, TMEM108, TMEM131, TMEM131L, TMEM132B, TMEM132C, TMEM132D, TMEM144, TMEM14A, TMEM165, TMEM167A, TMEM169, TMEM17, TMEM170B, TMEM178B, TMEM192, TMEM200B, TMEM200C, TMEM254, TMEM26, TMEM263, TMEM266, TMEM39A, TMEM39B, TMEM47, TMEM64, TMEM65, TMEM69, TMEM97, TMOD1, TMOD2, TMOD3, TMPO, TMTC1, TMX1, TMX3, TNFAIP6, TNFRSF19, TNN, TNNI1, TNRC18, TNRC6A, TNRC6C, TOE1, TOM1L2, TOMM22, TOMM70, TOP1, TOP1MT, TOP2A, TOP2B, TOP3B, TOPBP1, TOR3A, TP53BP1, TP53BP2, TP53I11, TP53INP1, TPBG, TPM4, TPST1, TPX2, TRA2A, TRA2B, TRABD2B, TRAF4, TRAIP, TRAM2, TRAPPC9, TRDMT1, TRIB2, TRIM24, TRIM3, TRIM36, TRIM37, TRIM45, TRIM9, TRIO, TRIP13, TRMT6, TRMT61A, TRMT61B, TRPM6, TRPM7, TRPM8, TRPV3, TSC22D1, TSHR, TSHZ1, TSHZ2, TSHZ3, TSKU, TSLIG2, TSLIG3B, TSPAN12, TSPAN4, TSPAN6, TSPO2, TSSC4, TTC13, TTC21B, TTC28, TTC8, TTK, TTLL12, TTLL5, TTPAL, TTYH2, TUB, TUBB6, TUBGCP3, TUT7, TWIST1, TWSG1, TXNDC12, TYMS, TYRO3, TYW3, U2AF1, U2SURP, UBA2, UBA7, UBE2C, UBE2E2, UBE2I, UBE2T, UBTD2, UBXN10, UBXN2B, UCHL3, UCHL5, UEVLD, UGDH, UHRF1, UHRF2, UMPS, UNC5A, UNC5B, UPB1, UPF3A, URI1, UROC1, USP1, USP16, USP3, USP33, USP42, USP54, USP6NL, UTP18, VANGL2, VASH1, VASH2, VAT1, VGLL3, VGLL4, VILL, VIP, VRK1, VRK2, VSIG10, VSNL1, VSTM2B, VSTM2L, VSTM4, VWA2, VWA5B2, VWC2L, VWCE, WARS2, WASF1, WASHC5, WDHD1, WDPCP, WDR11, WDR12, WDR31, WDR76, WDR86, WDR90, WDR91, WEE1, WFIKKN1, WIPF1, WIPF3, WLS, WNK4, WNT11, WNT2, WNT5A, WRAP73, WRNIP1, WT1, WWC2, WWC3, WWOX, XKR6, XPO4, XPO5, XRCC2, XRCC4, XRCC5, XRCC6, XRRA1, XXYLT1, YAP1, YDJC, YEATS2, YES1, YKT6, YOD1, YWHAB, YWHAE, YWHAQ, ZBTB39, ZBTB5, ZC2HC1A, ZC3H11D, ZC3H13, ZC3H7A, ZC3HC1, ZCCHC14, ZCCHC4, ZCCHC8, ZDHHC6, ZDHHC8, ZEB1, ZFAND4, ZFHX3, ZFHX4, ZFPM2, ZFYVE19, ZMIZ1, ZMYND11, ZMYND8, ZNF148, ZNF341, ZNF362, ZNF367, ZNF384, ZNF385B, ZNF385D, ZNF423, ZNF462, ZNF512B, ZNF516, ZNF518A, ZNF608, ZNF687, ZNF692, ZNF703, ZNF76, ZNF800, ZNF804A, ZNF827, ZP4, ZW10, ZWILCH

Column: Table_3.xlsx-profile12-Unnamed_1
Caption: expression profiles containing 5,269 genes were statistically significant (P < 0.05; Figure 2A and **Table S3**)  Click here for additional data file
Genes (536): ABCA1, ABCC3, ABCG1, ABCG4, ACACA, ACO1, ACTB, ACTN1, ACTR3, ACTR6, ADAM10, ADAR, ADGRG6, ADORA2A, ADSS2, ADTRP, AFF2, ALCAM, ALG12, AMPD2, AMT, ANGPT1, ANKRD13A, ANKRD13C, ANKRD44, ANP32B, ANXA2, ANXA5, AP3M2, AP5M1, APC2, ARFGEF3, ARHGAP18, ARHGAP26, ARHGDIA, ARHGDIB, ARID3A, ARID3B, ARL4C, ARPC2, ARPC3, ARPC5, ARSG, ARSI, ASAP1, ASAP2, ASIC4, ATP11C, ATP6V1C2, B3GNT2, B3GNT5, B4GALT1, B4GALT4, B4GALT6, BAHD1, BAK1, BATF, BCAP29, BCL11A, BDNF, BEND3, BID, BMPER, BOK, BRF1, BRMS1L, BRSK2, BSN, BUB3, BZW1, C11orf16, C12orf75, C1GALT1, C3orf70, CALCA, CAMK1D, CAMKK2, CANX, CAP1, CBL, CBLB, CBLN2, CCN4, CCNY, CCR4, CD47, CD82, CD99, CDC42EP4, CDC42SE2, CDH1, CDKL2, CDT1, CERS5, CFAP74, CH25H, CHD4, CHRDL2, CHST13, CHST2, CHST3, CHTOP, CKS1B, CLNS1A, CLPTM1L, CLTA, CMIP, CMPK1, CNTNAP5, COL21A1, CORO1C, COTL1, CREB3L2, CRELD2, CRLF3, CSGALNACT1, CSK, CYB5A, CYBC1, CYGB, CYP19A1, DCTN3, DDOST, DEF6, DEGS1, DENND3, DERL2, DFFA, DHODH, DIXDC1, DMRT1, DMXL2, DNAAF2, DNAH1, DNAJC5, DOCK10, DOCK11, DSCAML1, DSTN, DTWD2, DUSP7, E2F7, EBP, EFR3B, EIF5A2, ELK3, ELMO3, ELP6, EMP1, ENOX2, ENTPD7, EPHA4, ERMP1, ERO1A, ETNK1, ETS1, EXOSC2, F2RL1, F2RL2, FABP7, FAF2, FAM107B, FAM117B, FAM168A, FAM168B, FAM174B, FAM174C, FAM199X, FAM20C, FASN, FAXC, FCHSD2, FHL5, FKBP14, FLVCR2, FN1, FOXP1, FOXP4, FUBP1, FUT4, FYN, FZR1, GALC, GALM, GALNT1, GALNT3, GALNT9, GAN, GATA6, GFOD2, GFPT1, GFPT2, GGH, GLCCI1, GLIS1, GLRB, GLT1D1, GMFB, GMPPB, GMPS, GNAI2, GNB1, GNE, GNG2, GNPDA1, GOLGA7, GOLT1B, GPR153, GPR171, GPR82, GPRIN3, GRB2, GRIA4, GSS, GUSB, GXYLT1, HACD3, HAS2, HDGFL3, HENMT1, HIC1, HIF1A, HMCES, HNRNPA2B1, HNRNPH3, HOXC4, HPCAL1, HPS1, HSPA13, HSPD1, HTR1B, HTR4, HVCN1, ICOSLG, IFT43, IGFBP4, IKBIP, IL17B, IPO11, IPO9, IQGAP1, IRF5, ITGA4, ITGA8, ITPKA, JAG1, JAKMIP2, JPT2, KATNBL1, KATNIP, KAZN, KCNAB1, KCNQ2, KCTD12, KDELR2, KIF21B, KLF12, KLHL14, KLHL17, LASP1, LBH, LBR, LFNG, LGALS1, LIMA1, LIMD2, LIMK1, LIN7C, LMBR1L, LMF2, LPCAT1, LRATD1, LRCH3, LRP8, LRRC75B, LSM3, LSP1, LTK, LYSET, MAD2L1BP, MAP3K1, MAP3K21, MAPK1IP1L, MARCKSL1, MCTP1, MCUB, MDK, MED22, MED31, MEOX1, METRNL, MFSD2A, MGAT2, MGST1, MITD1, MLF2, MLLT1, MSN, MTMR8, MYO3B, MYO5A, MYO5C, MYO9B, NAB1, NAF1, NALF2, NCBP1, NCOA7, NECTIN1, NEDD9, NEMP2, NHLRC3, NHS, NINJ1, NOC2L, NONO, NRK, NTM, OGFRL1, ORC1, OSGIN2, OSTF1, P2RX3, P2RY13, PAK2, PAK5, PANX1, PAPSS1, PCDH15, PCNX2, PDIA3, PDZD11, PDZRN4, PFKP, PGD, PGS1, PHF6, PIANP, PIGH, PIK3CB, PITPNM1, PLAGL2, PLEKHD1, PMEPA1, PNRC2, PPAT, PPIB, PPM1G, PPM1K, PPP1CC, PPP1R3B, PPP1R8, PPP2CB, PRCC, PRDM2, PRELID1, PREX1, PRKX, PRRX2, PSIP1, PSME3IP1, PTBP1, PTGES3, PTPN14, PTPN9, PTPRE, PTX3, PXYLP1, QSOX1, R3HCC1, RABL3, RADIL, RAP1B, RAP2C, RASAL2, RASL10B, RASSF2, RAVER2, REL, RGS10, RHOA, RHOBTB2, RIF1, RIMS2, RIN3, RIPK1, RIT1, RMI2, RNF19B, RNPS1, ROBO3, RP2, RPA1, RPH3A, RRBP1, RSPRY1, RWDD1, SALL1, SAMD11, SAMD4A, SBNO2, SCN3B, SCN9A, SCPEP1, SDF2L1, SEC23B, SEC24C, SEC61A1, SELENON, SEMA4D, SEPTIN9, SERP1, SERPINE2, SGPL1, SH3BGRL, SH3BGRL3, SH3KBP1, SINHCAF, SLC10A7, SLC12A8, SLC16A6, SLC1A1, SLC1A2, SLC1A4, SLC22A15, SLC25A22, SLC25A36, SLC25A37, SLC25A5, SLC2A4RG, SLC35E3, SLC35G2, SLC37A3, SLC38A1, SLC38A10, SLC39A10, SLC39A9, SLC45A3, SLC4A8, SLC6A9, SLC7A3, SMAP2, SMPD3, SNRPD1, SNRPF, SNTB2, SNX10, SOBP, SOCS5, SPHKAP, SPRED1, SPRN, SPTLC2, SRP9, SRPRB, SRSF3, SRSF6, ST13, ST3GAL2, ST8SIA4, STK17B, STK4, STN1, STOML1, STX12, SUMF2, SYNCRIP, SYT12, SYT2, TACC1, TAS1R1, TAX1BP3, TBC1D9, TBX20, TCHP, TES, TESC, TFPI2, TIAM1, TIPE1, TKT, TLE3, TMED8, TMEM119, TMEM200A, TMEM248, TMEM63C, TNFAIP1, TOR1AIP1, TRERF1, TRIM66, TSC22D2, TSPAN14, TTC29, TTC39C, TTYH3, TUBA1A, TUBB3, TXNDC11, TXNDC5, TXNRD1, UAP1L1, UBA5, UBAP2L, UBASH3B, UBE2G2, UBE2J2, UBP1, UNC119B, UNC5C, UNC79, UPK1B, USP10, USP12, VAT1L, VAV2, VCAN, VIPAS39, VPS26B, WDR5, XPA, XPO6, XYLT1, YEATS4, YIPF5, YWHAZ, ZCCHC17, ZDHHC17, ZDHHC20, ZFPM1, ZNF281, ZNF326, ZNF503, ZNRF2, ZP3, ZYX

Column: Table_3.xlsx-profile25-Unnamed_1
Caption: expression profiles containing 5,269 genes were statistically significant (P < 0.05; Figure 2A and **Table S3**)  Click here for additional data file
Genes (511): ABHD18, ABHD3, ABHD6, ACAA2, ACAD11, ACAD9, ACADL, ACADS, ACAT1, ACBD7, ACOT13, ACSS2, ACTG2, ACVRL1, ADCY3, ADD2, ADPRHL1, ADPRM, AFG1L, AGTR2, AHI1, AIFM1, AKAP1, AKT3, ALDH7A1, AMER3, ANGPT4, ANGPTL2, ANGPTL7, ANKRD2, ANKZF1, ANXA7, AP1AR, APCDD1L, APOBEC2, APOLD1, APPL2, AQP11, ARAP3, ARHGEF16, ARHGEF9, ARL5B, ARL6IP4, ARMC8, ARX, ASPN, ATG4A, ATP13A2, ATP2B1, ATP5PD, ATP8B2, AUH, AXDND1, AXIN2, B3GNT4, BAHCC1, BAIAP2L1, BBLN, BCAR1, BCAS1, BCKDHB, BCL2, BLVRA, BRD8, C11orf58, C21orf91, C8G, CALD1, CAMK1, CAMKK1, CBFB, CCDC112, CCDC181, CCN5, CCNL2, CD109, CDH10, CDH19, CDPF1, CDYL2, CEP126, CEP131, CEP162, CFAP100, CFAP410, CHAC2, CHCHD3, CHD5, CHPT1, CHRD, CILP2, CITED2, CLDN1, CLEC19A, CLIC3, CLIP1, CLK1, CMSS1, COBL, COBLL1, COCH, COL12A1, COLQ, COQ5, COX6A1, COX7A2, CP, CPXM2, CROT, CS, CSRP3, CTNNAL1, CUBN, CUL1, DAPK3, DBI, DBT, DBX1, DCBLD1, DDHD1, DDX17, DECR1, DEXI, DGLUCY, DHDDS, DHRS7, DIPK2A, DIS3, DKC1, DLGAP1, DLST, DNAJA2, DNAJC11, DNAJC12, DNMT3A, DOT1L, DPEP1, DTD1, ECHS1, ECI2, EFCAB5, EGFL7, EIF3A, ELOVL7, ENDOD1, ENTREP2, EPB41L4B, EPHA5, EPHX2, ERBB2, ESF1, ESRRG, ETFA, ETFDH, ETFRF1, FAM124B, FAM13C, FAM162A, FAM167B, FAM193B, FAM219A, FAM43A, FAM53A, FARP2, FDXACB1, FERMT2, FGFRL1, FHL1, FITM2, FMOD, FNBP4, FOLH1, FST, FSTL5, GALNT15, GCDH, GDAP1L1, GK5, GLIS2, GLRX5, GNPTAB, GOLGA4, GOLM1, GP5, GPAM, GPATCH11, GPATCH8, GPD1L, GPR146, GPR85, GPRC5C, GPT2, GRAMD1B, GRK5, GSTK1, GTPBP4, HADHA, HADHB, HCN1, HCN3, HDAC7, HEPACAM, HGF, HINT2, HLF, HLX, HNRNPDL, HOXB4, HOXC6, HPGD, HS6ST2, HSCB, HSDL2, HYAL1, HYAL3, IFNLR1, IGSF10, ILK, IMPG2, ITGA1, ITGA11, ITGB6, ITGB8, ITPR3, ITSN1, IVD, JMJD8, KANK4, KCNC2, KCNG1, KCNH2, KCNJ2, KCNN1, KHDC4, KIAA0513, KIF3B, KIF9, KIN, KLHDC1, KLHL3, KRT12, KTN1, L3MBTL3, LDHB, LEPR, LGI1, LIN7A, LMO7, LMOD2, LNX1, LOX, LPP, LRP4, LRPPRC, LRRC3B, LRRC58, LRRFIP2, LUC7L3, LYVE1, MAK16, MANBA, MAP7D1, MAPKAPK3, MATN4, MCCC1, MCEE, MDFIC, MELTF, MFN1, MICOS13, MICU1, MID2, MIF4GD, MIGA2, MINDY1, MIX23, MKX, MPHOSPH6, MPHOSPH9, MPP1, MPPE1, MRPL15, MRTFB, MTOR, MTREX, MUTYH, MYBPC1, MYCBPAP, MYCT1, MYH11, MYLK, MYOT, NAA20, NDRG1, NDRG4, NDUFAF4, NEBL, NEGR1, NEXN, NFYC, NHSL3, NINJ2, NMT2, NOB1, NPL, NPR2, NRN1, NRP1, NT5C2, OGFOD2, OGT, OPHN1, OSBPL1A, OXNAD1, PACRG, PADI3, PALM, PALMD, PANK1, PANX3, PARP6, PARS2, PCDH19, PCSK6, PDCD10, PDE6C, PDGFB, PDGFRL, PEAR1, PECR, PER2, PER3, PES1, PEX2, PFDN4, PFKFB2, PFN2, PGAP3, PHB2, PHETA1, PHF3, PHYHIPL, PIGP, PIGV, PIK3C2B, PIK3R1, PKD2, PKN3, PLA2G4A, PLBD2, PLCD3, PLEKHA6, PLEKHG5, PLLP, PLPBP, PLXNA4, PMPCA, POLG2, POLR3F, PPARA, PPARGC1A, PPID, PPIF, PPP1CB, PPP2R5A, PRELID3B, PRKAR2B, PRXL2A, PSMD12, PTGER3, PTGR2, PTPN13, PTPN21, PTPRM, PTPRZ1, PTTG1IP, PUSL1, PYCR3, QKI, RAD51D, RAP1GAP, RAPGEF3, RASD1, RBM12B, RBM5, RBPMS2, RCAN1, RCSD1, RELN, REXO1, RFX2, RGS3, RIN2, RNF168, RNF44, ROCK1, ROS1, RPL3, RRP7A, RRS1, RSRC2, SACM1L, SDC1, SDC3, SDR42E1, SELENOT, SEMA3B, SEMA3G, SERINC2, SFRP5, SHMT1, SHQ1, SLC16A7, SLC19A1, SLC19A2, SLC25A34, SLC25A42, SLC29A4, SLC30A6, SLC38A2, SLC4A7, SLC52A3, SLC60A1, SLC6A14, SLC9A8, SLIT1, SLITRK3, SLITRK5, SMOC2, SMPX, SNRK, SOAT1, SOX10, SOX18, SP1, SPATA7, SPG7, SSH1, ST8SIA5, STC2, STK17A, STK3, STKLD1, STRIP2, SVIL, SYNJ2, TAF1C, TBX1, TBX2, TBXA2R, TCAIM, TEKT1, TEX2, TFB1M, TFPI, THAP9, THRA, TIMM8A, TIMP4, TJP3, TLCD2, TLR5, TM2D1, TMC6, TMEM116, TMEM130, TMEM204, TMEM220, TMEM242, TMEM80, TMEM98, TNMD, TOM1L1, TPM2, TPPP, TPPP3, TRAK2, TRIM71, TRPC6, TRPM5, TTLL9, TTPA, TULP4, TXNRD3, UBALD2, UBE2D3, UNC13C, UPF3B, UPP1, USP20, USP8, VAPB, VEGFA, VGLL2, VIL1, VOPP1, WDR4, WFS1, WRN, WSB1, XKR7, ZBTB7A, ZBTB7C, ZC3H12B, ZDHHC14, ZFYVE27, ZMAT4, ZMYND10, ZNF385C, ZNF821, ZRANB2

Column: Table_3.xlsx-profile39-Unnamed_1
Caption: expression profiles containing 5,269 genes were statistically significant (P < 0.05; Figure 2A and **Table S3**)  Click here for additional data file
Genes (264): A4GALT, AAMDC, ABCF3, ACAD10, ACOX2, ACYP2, ADIPOR2, ADORA2B, ADRB2, AGL, AGPAT5, AK1, ALKBH4, ALKBH5, ALPK1, AMFR, ANKRD1, ANKRD10, ANKRD9, ANO2, ANTKMT, AOX1, AQP3, ARIH2, ASB14, ASB2, ASIC1, ATF3, ATG9A, ATP6V0C, ATP7A, B2M, B3GALNT2, BAG3, BLCAP, BRI3, BTBD2, C1S, C7, C7orf25, CAND2, CCDC124, CCND3, CCNG1, CD38, CD3E, CD74, CD83, CD8A, CDKN1A, CDKN2A, CETP, CHAC1, CKMT2, CLU, CNST, COL28A1, COMP, COPS5, COPS7A, COQ9, CORO6, CREM, CRIPT, CTSB, CYP8B1, DAGLB, DCAF6, DES, DNAJA1, DNAJB2, DNAJB4, DNAJB9, DNASE1L3, DPP7, DUSP3, ECPAS, ENTREP1, ERAP1, FAR1, FASTK, FBP2, FBXL15, FBXL4, FBXO31, FBXO40, FBXW4, FEM1A, FGL2, FHIP1B, FOXG1, FRMD5, FUNDC2, FURIN, GANC, GAPDH, GBGT1, GIT1, GLRX, GLS, GNA13, GSN, HAGH, HBEGF, HHIPL2, HRH4, HSP90AA1, IDE, IFRD1, IL12RB2, IL2RB, ILRUN, INSYN1, IRF1, IRF7, ITFG1, JMJD6, JPH1, KBTBD12, KCNE3, KCNJ12, KCNQ1, KCTD21, KDM7A, KL, KLHDC2, KLHL34, KPNA5, LGALSL, LPCAT2, MAFA, MAN2A2, MAP2K3, MAPT, MBNL1, MBNL2, MEMO1, MFNG, MGAT4B, MID1IP1, MIEF2, MOXD1, MRPL18, MRPL34, MTCL1, NAB2, NAMPT, NFATC1, NLRC5, NOCT, NOS1, NPEPL1, NR4A3, NRGN, NUB1, OARD1, OPTN, PAK1, PCMTD2, PDE4B, PDE4D, PDP1, PFKFB3, PGM1, PGM2L1, PHKA1, PHKG1, PHOSPHO1, PHYH, PIGY, PIM3, PINK1, PKM, PLA2G7, PLCXD2, POLR3A, POPDC3, PPM1J, PPP1R27, PPP1R3C, PPP1R3D, PPP3CA, PRKAB2, PRKCH, PRKCQ, PRSS23, PSMD4, PTP4A2, PXK, RASGRF1, REX1BD, RGN, RHOBTB3, RHPN1, RNF103, RNF14, RNF144B, RPL3L, RRAGD, RTN1, SAMD8, SAP30L, SAR1B, SBDS, SCRN3, SELENOO, SETD7, SH2B2, SIMC1, SLC25A30, SLC25A43, SLC26A5, SLC37A4, SLC46A3, SLC8A1, SLCO5A1, SMCR8, SMIM12, SNAP29, SNAP47, SNX17, SOCS3, SORT1, SPNS2, SPRTN, STAT4, SUOX, SYNM, TAP2, TBC1D8B, TECPR2, TGM4, TIFA, TMCC2, TMEM245, TMEM255A, TMEM59, TMEM63A, TMOD4, TNFRSF11B, TNFRSF21, TNK2, TNNI2, TNNT3, TOB1, TOM1, TRAF2, UBAC1, UBE2G1, UBXN2A, UCP3, UHMK1, USP2, USP25, USP53, VCPIP1, VPS37A, VWF, WDTC1, XDH, YY1, ZBTB46, ZNF365, ZZEF1

Column: Table_3.xlsx-profile49-Unnamed_1
Caption: expression profiles containing 5,269 genes were statistically significant (P < 0.05; Figure 2A and **Table S3**)  Click here for additional data file
Genes (118): ABHD5, ADHFE1, ADSS1, AGTPBP1, AK3, ALPK3, ASB11, ATP6V0A1, BEST3, CACNA1S, CACNG1, CAMK2G, CDC34, CEBPB, CEBPD, CEP85, CFTR, CILP, CLOCK, CPEB3, CYP27A1, CYP4V2, CYSTM1, DDIT4, DEPTOR, DHRS7C, DNAAF10, EDN2, EEF1A2, ETNPPL, EXOC6, EXTL1, F8, FBXO30, FBXO32, FBXO48, FHOD1, FKBP5, FXR1, FYCO1, GPR157, GTPBP3, HIBADH, IL33R, JADE2, KBTBD13, KLF13, KLHL24, KLHL31, KLHL33, KLHL38, LNPEP, LRRC14B, LRRC20, MAP3K15, MITF, MLLT11, MORN5, MYLK2, MYO18B, MYOM2, NPAS2, NR1D2, NSUN4, OBSCN, OGDH, P2RY2, PAQR9, PCMTD1, PCOLCE2, PGM5, PIK3IP1, PKD2L2, PLA2G15, PLCD4, PLEKHM2, PPDPF, PPP6R2, RALY, RETREG1, RGS4, RGS5, RHOC, RILP, RILPL1, SAT1, SCN4A, SESN1, SESN2, SLC16A3, SLC30A2, SLC43A2, SLC4A11, SLCO2A1, SLCO2B1, SNTA1, SQSTM1, STK11, STYK1, SYPL2, TFEB, TG, TMEM117, TMEM35B, TMEM38A, TNNC2, TRIB1, TRIM63, TSC22D3, UBE2B, UCKL1, ULK1, UQCRQ, USP13, USP24, VDAC1, ZBTB20, ZNF366
